Paper: PMC12314853
Source: Rummagene, which extracts columns of genes from supplementary tables. Genes are given as human symbols even where the study used another organism, and not in the table's order.

Column: TRA-26-e70013-s005.xlsx-LYSO_AUTOPH-Gene_Symbol
Genes (17): LAMP1, FGFR3, ADA, DNASE2, AP2M1, MAN2B1, PRDX6, CST3, CTSD, CTSB, RAB7A, DAP, GALNS, AP2B1, EEA1, SH3GL1, VPS36
